Gene lists read by software from the paper's tables and supplementary files (Rummagene). Names were converted to human gene symbols, whatever the organism studied; row order is not kept.

Genes (57): BIK, LGALS3, EGR1, TXN, CYFIP2, PRODH, MKRN1, TNFRSF10C, SMAD7, BUB1, BNIP3L, PTGS2, CASP1, GTSE1, DUSP2, SCD, NLRC4, CASP2, KPNB1, PLAGL1, RRM2, BIRC5, WTAP, BMI1, IGF1R, BID, SOX4, PSRC1, TNFSF10, EGFR, STAT1, KLF5, BCL2L11, SERPINB2, LAMTOR5, BCL2L1, RPS27L, SOD2, BCL2A1, IER3, CABLES1, GLIPR1, CLU, MXD1, GADD45G, EI24, PRKCD, SIAH1, SESN3, S100A6, ZMAT3, FHL2, BTG1, LATS2, RNF144B, BCL2, WT1
Column: 12920_2017_249_MOESM10_ESM.xls-apoptosis-Unnamed_0
Caption: established transcriptional-independent role [77]. The list of apoptosis-related DEGs is available in Additional file **10**  DEGs related to apoptosis. (XLS 54 kb)

Genes (17): EID1, VRK1, HDAC4, TADA2B, HIPK1, LATS2, SKP2, BAG2, CARM1, SUMO1, TP53RK, CDC14B, EP300, KAT2B, AURKA, SOX4, MDM4
Column: 12920_2017_249_MOESM16_ESM.xls-post-translational_modification-Unnamed_0
Caption: expression of genes implicated in post-translational regulation of p53 is presented in Additional file **16**  DEGs related to post-translational regulation of p53. (XLS 37 kb)

Genes (1141): KRT15, RPA1, H4C14, DYRK1A, SHISA5, HBEGF, BMP7, HIF1A, PTGS2, OLIG2, MCM7, MAD1L1, KLK3, PRSS3, NME6, MAP2K7, AMOT, MTA1, PAK1IP1, TOP1, DLG4, VDR, CDKN1A, STAT3, APTX, ELK3, CCND2, PPP2R2B, PTEN, TRIM24, SIAH1, JDP2, DPH1, MAD2L2, HINT1, PPARGC1A, BHLHE41, POMC, BAX, CDC14B, PRKAB1, CDC14A, XIAP, PRNP, IRF9, UCHL1, DDX25, GSTM1, ATF3, NTF3, COP1, PAX2, SMARCB1, ID3, CCNE1, SPI1, NOL3, PPARG, MAPK8, GTF2E1, RHEB, VIM, PPP2R5C, MKRN1, PPP1R10, HNRNPK, HSPB1, KLF5, RUNX2, XRCC5, PIM1, LEF1, SMAD2, TAP1, THBS2, FBXO11, NQO2, DNMT1, HPSE, SERTAD1, S100B, TTK, BBC3, SIN3A, ODC1, PRODH, RUNX3, FOXO4, SENP8, ERCC3, MNAT1, TNFRSF1A, TRIB3, RPS3, PLD1, COMT, SP100, TP53, PER3, MYO6, TGFB1, DUSP5, CLU, ACAN, STEAP3, MYOD1, ROCK1, COL1A2, CASP9, RPL37, BTG1, MED1, EIF4EBP1, GNA12, H2AC20, YWHAB, DHCR24, HMGB1, PIAS3, GLIPR1, PTGES, ERBB2, CDK18, EZR, KAT6A, CLCA2, MAPK9, APOL1, PRKCA, NFIC, SMC5, RAD51, MAD2L1, KAT5, ALDH4A1, SNW1, VRK1, LIF, SMAD4, TRIM22, BACH1, RFFL, PCNA, PIAS4, MXD1, NR3C1, DYNLL1, HDAC9, SPDYA, CDK5, KLF4, S100A4, TRRAP, PRSS8, CUX1, SPTAN1, PMAIP1, TYRP1, ANXA2, PPP2R3A, RHOA, THRB, DAPK3, EP300, JUNB, MYL9, KIT, KDM1A, NR4A1, CCDC106, YY2, FANCC, APP, CDC25B, VDAC1, RPL26, SLC6A2, TP53BP2, NOTCH4, FOXO3, TFAP4, TXNRD1, SCO2, ATM, RNF144B, NOC2L, SAT1, NRAS, NUDCD1, BUB1B, MLH1, CASP3, BABAM2, FOS, BDNF, L1CAM, RAD51B, MCM5, WDR5, ING3, YWHAH, IGF1R, NINJ1, NME1, TRIM27, XPA, YBX1, SUPT3H, NFYA, TNF, HSPA8, PRKAB2, TEP1, PLK2, MAP2K4, RFWD3, KAT7, RRM2, TGM2, CTBP2, ETS1, MITF, HK2, CARM1, MAP3K5, PDGFRB, ARID3A, NDRG1, PLCG2, NMT2, SNCB, UNC5D, DUSP11, ANAPC7, HTT, PAGR1, CTNND1, BOK, RPS6KB1, DDR2, RNF34, PPP2R5A, DSP, SIRT3, PKMYT1, TAF1, UBE2N, WEE1, RAD23A, TFPI2, SLC19A1, WNT1, BLNK, FOSB, COL18A1, BEX2, ING1, CHMP4C, USP5, SUPT7L, CDH5, INHBA, YWHAG, RAD50, CTBP1, MYC, TGFB3, HLA-B, CSNK2B, POLA1, RANBP2, ITGB4, SETD7, MRTFB, STMN1, CUL7, GATA3, SKP2, ARRB1, SERPINE1, MRE11, UNC5A, CPA1, SP3, NOS3, CCNA1, ERBB4, PIAS2, EPCAM, TERT, SERTAD2, FKBP4, IFI16, POLG, TP53I3, DCLK1, MAP1B, ZBTB7A, ID1, PSRC1, S100A11, SCN3B, HSPA1A, CAPN2, ZAP70, SERPINB5, CTF1, SNIP1, XRCC1, GRK2, CCND1, ECT2, CAPN1, FLT1, HRAS, COPS3, ING5, STUB1, FOSL1, RPS6KA3, SENP1, XPO1, MAPK14, CDK1, TBXAS1, DUSP26, HMGB2, GTF2B, WDR3, SYVN1, IGFBP3, DRAM1, CCNG2, STAT5A, PPP1R13B, ID2, MSH2, CORO1B, HDAC7, PPP1CA, PAX8, BRCA1, BID, HSPD1, DDB2, P2RX6, TOP2B, RPS6KA6, USP22, CRB3, UBE2D3, TAF3, EGF, MAPKAPK2, AICDA, CKAP2, SIM2, E2F1, PLAGL1, TP53I11, NUMB, STRAP, CFLAR, DDX17, TRPM2, JUND, PRMT1, AIFM2, ANXA1, AKT2, BCL2, MCM2, BTRC, MKNK1, S100A1, BCL2L1, WWOX, CLDN11, BAG1, SMAD3, ARRB2, CHUK, RARA, NCOA1, RGCC, NEDD8, NFYC, ACIN1, JUN, PSMD2, EPHA3, TFAP2C, MDC1, GAPDH, SLC6A6, SKI, CDK9, PTK2, CD44, EEF1A1, GNL3L, PRKCD, NUAK2, SGK1, IGFBP4, CASP6, E2F3, NFKB1, TIMELESS, NR1I3, NAP1L1, ASPM, HOXA5, BNIP3L, PARK7, TAF5L, TYR, SSB, CHD5, MDM4, ELANE, NCOR1, HSPA5, RPS6KA5, CCNA2, MT2A, REEP5, PSMD10, PDRG1, PRKRA, PARP3, STK11, CR2, MUC2, TCF7L2, EEF1A2, TOP2A, GSN, FYRD1, MAGEA2, ATR, UBE2V1, FOXA2, NUB1, MAPK7, MRTFA, GTF2H1, CREBBP, SIRT2, UBE2D1, HSPH1, IGF1, DDR1, PODXL, MEF2C, BCL2L14, SLC2A1, AURKB, TAF1B, ITGA3, CABIN1, NOS2, TOPORS, TP53AIP1, PLK1, EID1, CYCS, POU4F1, NFYB, ITGAM, RPS27, HDAC4, FANCG, MB, YPEL3, CABLES2, DMTF1, NFKB2, BIRC2, GAS2, FKBP3, AIFM1, CD82, YAP1, SP7, RAC1, MAP3K14, GPS2, WEE2, GORAB, COL19A1, MAPK1, SERPINE2, TMSB10, MMP1, SMAD1, FOXM1, CASP10, KRT19, FOXG1, TSC1, GADD45A, GTSE1, UBD, CDC6, INSR, SMURF1, BAK1, TCAP, GLI1, DDIT3, BCL2A1, TAGLN, CHEK1, TDG, TRIM5, POLE, ESR1, SESN3, USP28, SUSD6, RECQL4, NUPR1, EZH2, PTHLH, SLPI, MST1, EI24, BIN1, AMOTL2, ANLN, PLD2, PIM2, NPAT, E2F8, IER3, TP73, TP53INP2, KMT5A, THBS1, COPS5, H2BC21, PMS1, BUB1, FTH1, KPNA2, TACC3, USF2, MAP2K1, RAD51D, HEXIM1, DSG2, RPRM, LASP1, CDKN2AIP, DAXX, TAF1A, UBE2I, HTRA2, TAF6, SOD2, ANKRD2, DDX5, KRT18, ZNF420, DIABLO, NOTCH1, AKT1, MSX1, XAF1, IRF5, ZNHIT1, BRD7, CLTC, YY1, AHCYL2, SNAI1, FOXO1, XPC, HSPA1B, LGALS3, POU4F2, MCTS1, TRIM28, YWHAE, TRIM13, SIRT7, PDE4D, ZMIZ1, BTG2, MGMT, FBXO42, GADD45G, EP400, PMEPA1, RB1, TGFB2, UBE2V2, MAPK10, CX3CL1, CREB1, SPP1, PRDX1, H1-2, WT1, SETD2, MUS81, RGS16, SESN2, BTG3, EIF2S1, SENP2, MTA2, PERP, CDC25C, E2F2, SESN1, BCCIP, ORM2, SH2D1A, DLGAP5, CCNG1, NCOA3, NF1, FHL2, DDIAS, CSF2, CER1, MFAP5, SMARCA4, SIRT1, USF1, IRF8, SGTB, HEY1, TFDP1, ZNF346, FLT3, RPS6KA2, PKD1, PRKG1, EDN1, CXCL12, TRIM29, ABL1, BARD1, SP1, APOE, ING4, SORBS1, SFN, CDK6, IRF7, HIC1, RPS7, GNA13, NTHL1, ANAPC5, KPNA4, BAG2, NFE2L2, SENP3, ESR2, PRMT5, PCBP4, TFDP3, PSEN1, MAP3K1, BRCC3, RPS27L, BDKRB2, MAP4K3, TYMS, USP10, PPP2CA, VEGFA, NFIB, AFP, PPP1R13L, RAD54L, FGF2, CASP8, HDC, SEMA3B, ITCH, HUWE1, UBR5, SMN1, DUT, HDAC1, LETMD1, CDC25A, AHR, SMARCD1, POLD1, SREBF1, RPL5, SSRP1, G3BP1, HMGA1, TEAD2, NODAL, CDK8, IKBKB, TBP, MTOR, TMEM97, PTTG1, AURKA, THAP12, HGF, PDK1, FBXW7, CTNNB1, HIPK1, HDAC2, IRF2BP2, CDC42, LGALS1, TRIAP1, BECN1, MMP9, ELK1, DENND2B, TNFRSF10B, NEIL2, PAX3, NTRK2, HSPE1, DDIT4, RAD51C, IL6, MTNR1A, GFI1, H3C14, CCNB1, UBE2K, UBE4B, NFKBIA, RBBP6, ETHE1, CASP2, E2F4, BCL2L11, BCL2L2, PDLIM7, LRBA, YEATS4, EFEMP2, PIAS1, MMP13, IRF1, BCL2L12, OGG1, EGR1, S100A2, CSNK1D, TUBA4A, HRK, PLK4, PLK3, PTPN6, PRKAG2, CTSD, HNF4A, PIM3, MAPK3, NF2, RPS9, EPHA2, WIF1, HAS2, TOB1, TNFRSF10A, MX1, MAP3K8, MED17, ELAVL1, VCAN, MAPT, KRAS, PIN1, RUNX1, PTP4A1, GAMT, RYBP, DHRS2, SUV39H1, SOX9, ANAPC4, PTPN11, JMY, BANP, SPHK2, PMS2, HDAC3, DFFA, CDK4, SOX10, NDN, KAT2B, STAG1, PTPRA, CHEK2, STAT1, CCNB2, TERF2, HMGA2, POLB, HIPK2, WTAP, HSF2, HDAC8, UBE3A, RRM2B, NLRC4, PSME3, NMT1, APOBEC1, LMNA, CCNH, MMP3, CLIC4, AR, NTF4, SMC2, NANOG, TNC, DKK1, FN1, KDM4C, GPR87, KAT2A, TNFRSF10C, MAX, ZBTB17, BMF, ENDOG, PADI4, XRCC6, SOX4, COL2A1, COL1A1, TADA3, PA2G4, RAB13, ASF1A, MCM3, FLI1, NBN, CENPA, PPID, OCLN, YIPF3, EPAS1, CYFIP2, MSL2, HSP90AA1, FUCA1, TOPBP1, NTN1, FXYD3, BUB3, SERPING1, ELF4, POLI, RASSF1, KRT8, NKX3-1, MSH6, PRC1, UBE2A, PTK2B, TAF9, SUB1, CXCR1, PCLAF, PRKACA, ZMYND11, EEF2, RCHY1, GPX2, TWIST1, DUSP1, NUCLEOLIN, TOE1, ERCC2, SCD, ALOX15, MTBP, CSNK2A1, ZBTB2, SMO, SOCS1, PIK3R5, FTL, SPSB1, MYB, NOLC1, GSK3B, CLDN3, SHC1, CTSK, S100A7, AGRN, BRCA2, KAT8, KDR, PRDM1, CDK5RAP3, CCNK, POLK, PAX5, PLAC8, ALB, TNFRSF10D, AKT3, RND3, GML, EGFR, MCL1, TP53RK, TNFSF10, AK1, KPNB1, PIK3CA, DUSP4, HABP4, PPARD, TADA2B, NPM1, SIVA1, SOX2, APBB1, NGF, CDKN1B, RAF1, NQO1, POLH, TCP1, TXN, NTRK1, GPX1, CDH1, HNRNPC, PLCB2, BCLAF1, PI3, NEIL1, BRAF, AATF, CSE1L, MAP3K20, RBBP4, F2R, JAK1, ADRB2, G3BP2, UBA2, SIRT6, FGF1, EIF4E, MET, HMMR, HNRNPUL1, NRG1, SERPINB2, PTP4A3, KLF6, ZKSCAN4, BAD, CABLES1, IFNA1, SRSF6, BCL3, FOXP3, ATMIN, APC, RSF1, RPA2, ABCB1, RUNX1T1, MAPK12, SAE1, SNAI2, SLC2A4, WWP1, ELL, BIRC3, BIRC6, FZR1, S100A6, BMP4, IFNB1, GTPBP4, ETS2, TP63, SMYD2, PHLDA3, CEL, DCTN2, BMI1, YWHAQ, TRAF4, AXIN1, SLC38A2, TCF3, TP53INP1, BIK, E2F5, DYRK2, DUSP2, TGFA, TSC2, MUC1, KITLG, LATS2, E4F1, RPL23, APEX1, TFF1, RBPJ, HSPA9, WRN, CTCF, OSGIN1, ERCC6, HSP90AB1, UPP1, CDK2, PHB1, HDAC5, RNF20, RPL11, ACTA2, TJP1, GDF15, MIF, CDK7, NR2C1, TFAP2A, SMG1, RPSA, CUL9, CRYZ, PARP1, YWHAZ, ABCG2, NTRK3, BMAL2, DAPK1, FASLG, MMP17, REV3L, PTK7, CXCL1, VHL, CDC45, CRYAB, BIRC5, GPRC5A, THBD, PYHIN1, CKM, HSPB2, CASP1, BIRC7, LAMTOR5, MAPKAPK5, BLM, DFFB, MCM6, VCP, HES1, EHMT1, SUMO1, UBE2D2, SEL1L, ZMAT3, DAB2IP, RBL2, FGF4, KMT2A, CAMK2N2, UIMC1, PRKDC, PML, NGFR, SPHK1, USP7, DHFR, RELA, CASP7, CASP12, COL14A1, RPS6KA1, TFAM, JAG1, EIF2AK2, IRS1, MMP2, GNL3, SMC3, CD34, GLI2, UNC5B, RBL1, PRKAA2, TSG101, PPM1D, TP53BP1, BCL6, CDC20, ZNF385A, CAV1, AEN, ZNF148, CCAR1, OSR1, CD40LG, BHLHE40, CUL4A, CEBPA, PIDD1, APAF1, FAS, CCNB3, SMAD7, PYCARD, FYN, BTBD7, TIGAR, TAF1C, ITGB1, AIMP2, FDXR, BCAS2, ADGRB1, USP2, MAP4, CSNK1A1
Column: 12920_2017_249_MOESM3_ESM.xls-p53_pathway_related_genes-Unnamed_2
Caption: constructed a comprehensive list of genes that are associated with key proteins of the p5**3**  The list of 1153 p53 pathway related genes. (XLS 308 kb)

Genes (12): ETS2, TP53, NFIC, PRKCD, EGR1, PAX5, TXN, ZMAT3, SOD2, BCL6, ETS1, KLF4
Column: 12920_2017_249_MOESM13_ESM.xls-p53_transcription-Unnamed_0
Caption: that allow increased transcription of p53 than those that indicate the opposite (Additional file **13**)  DEGs related to transcription of p53 gene. (XLS 31 kb)

Genes (65): AURKA, TTK, ZNF148, CDKN1B, FHL2, GADD45A, HMMR, E2F8, WTAP, PTTG1, PRC1, SOX4, BUB1B, ZMAT3, BID, CCNA2, ANLN, CDC14B, ECT2, WT1, HDAC4, TOP2A, SP3, NAP1L1, MAD2L1, BTG3, RRM2, GADD45G, BCL6, KLF4, CENPA, BUB1, CCNE1, CCNG2, CDC20, PADI4, SIAH1, CDK6, CCNA1, PLAGL1, LATS2, BIRC5, SERPINB2, CDC25A, CEBPA, CCNB2, DLGAP5, EGR1, AURKB, BCL2L1, SKP2, ASPM, E2F2, RGCC, MXD1, ELK3, CCND2, CDH1, FOXM1, BTG1, PCNA, RPS27L, EID1, CCNB1, GTSE1
Column: 12920_2017_249_MOESM8_ESM.xls-cell_cycle_genes-Unnamed_0
Caption: list of cell cycle-related DEGs in CN-AML and APL is available in Additional file **8**  DEGs related to cell cycle. (XLS 54 kb)

Genes (24): GTSE1, S100B, WT1, RPS27, VRK1, GADD45A, DHCR24, CASP2, RAD23A, BUB1B, TTK, UBE2I, UBE2D1, NQO2, EP300, PTK2, DLGAP5, SGK1, MAPK1, LATS2, ZNF148, FTH1, CUL4A, SOX4
Column: 12920_2017_249_MOESM15_ESM.xls-p53_stability-Unnamed_0
Caption: our p53-related list were DEGs either in CN-AML or APL patient samples (Additional file **15**)  DEGs related to stability of p53 protein. (XLS 36 kb)

Genes (24): TADA2B, RUNX2, SP3, SP100, S100A6, HDAC4, GTF2B, ZNF148, BCL6, PTTG1, TFDP1, FTH1, MDM4, ID2, TOP1, DDX17, PADI4, E2F2, YEATS4, E2F8, ASF1A, H1-2, TOP2A, MEF2C
Column: 12920_2017_249_MOESM14_ESM.xls-p53_transcriptional_functioning-Unnamed_0
Caption: The co-activators and co-repressors DEGs of p53 transcriptional activity are presented in Additional file **14**  DEGs related to transcriptional functioning of p53. (XLS 37 kb)

Genes (218): CXCL1, EP300, SCO2, TP53BP1, GLIPR1, PTEN, LGALS3, S100A11, RGCC, CXCL12, SGK1, CCNA2, FHL2, TXN, CDC14B, PTTG1, HDAC4, PADI4, SCD, TIGAR, HGF, EPCAM, HPSE, SMAD1, ELANE, CD44, AHR, BUB1B, TOP1, HIPK1, PTK2, F2R, PSRC1, SERPINB2, AK1, FOXM1, MAD2L1, MXD1, CD34, LEF1, RAD23A, APP, PDE4D, ELK3, TGM2, S100B, ITGAM, PLAGL1, VDR, S100A4, CENPA, EPAS1, BCL6, IER3, SESN3, E2F8, SMAD7, BIRC5, SMC5, LAMTOR5, GTF2B, COL18A1, TOB1, THBS1, TP53INP2, STAT1, YWHAB, GTSE1, AGRN, ETS2, MMP9, RNF144B, CDKN1B, INHBA, KPNB1, KLF5, MAP3K20, TFDP1, TP53, ETS1, MDM4, PMAIP1, SIAH1, ID2, NQO2, SOD2, RAF1, THBD, RPS7, BUB1, BIK, SMG1, SERPING1, CDK7, VRK1, CEBPA, SESN2, MMP2, BTG3, CYFIP2, FTH1, NINJ1, RPS27, FLT3, YEATS4, CASP2, RUNX2, COMT, EID1, KLF4, CDK1, WT1, IRF5, BTG1, BCL2, CUL4A, DUSP11, PRODH, BCL2A1, LATS2, TADA2B, CLU, CDK6, PTGS2, BAG2, GADD45G, PAX5, TP53RK, E2F2, SUMO1, BID, EI24, PIK3R5, ASPM, TMEM97, TTK, UPP1, AURKA, SKP2, SP3, DHFR, BMI1, IGF1R, AKT3, MKRN1, DHCR24, S100A6, TNFRSF10C, PPP2R5A, PCNA, DUT, CCNA1, STEAP3, CASP1, H1-2, CCNG2, FOXO1, RRM2, REEP5, CDC20, PCLAF, TOP2A, CDC25A, RAD51, AURKB, VCAN, TNFSF10, TFAM, PRKCD, BCL2L11, CABLES1, RPS27L, ANLN, SP100, SLPI, GADD45A, TUBA4A, BEX2, WTAP, KRT18, NAP1L1, MAPK1, CCND2, CCNE1, BNIP3L, BCL2L1, CARM1, CCNB1, DUSP2, SOX4, NLRC4, ZNF148, MEF2C, YWHAE, DDX17, PRC1, UBE2I, UBE2D1, BLNK, VEGFA, JAG1, SLC6A6, ECT2, KIT, IRF8, DLGAP5, CCNB2, KAT2B, RAC1, ZMAT3, ASF1A, NFIC, SGTB, EGFR, EGR1, HMMR, CDH1, DCTN2
Column: 12920_2017_249_MOESM7_ESM.xls-comparison_of_DEGs-Unnamed_0
Caption: and their expression was correspondingly upregulated or downregulated in comparison to nBM (Additional file **7**)  Comparison of DEGs between CN-AML and APL. (XLS 39 kb)

Genes (9): GTF2B, PCNA, S100A11, RRM2, RAD23A, DUT, GADD45A, RAD51, CASP2
Column: 12920_2017_249_MOESM11_ESM.xls-DNA_repair-Unnamed_0
Caption: leukemias, including canonical p53 transcriptional targets important for DNA repair, like RRM2 (Additional file **11**)  DEGs related to DNA repair. (XLS 32 kb)

Genes (146): NFIC, STAT1, PDE4D, HMMR, BNIP3L, CD44, SESN2, CARM1, CDH1, EP300, WT1, DLGAP5, CCNB1, RRM2, CCND2, SOX4, EPAS1, ITGAM, KIT, IER3, ELK3, CXCL1, NLRC4, SOD2, BCL6, SCD, KPNB1, LGALS3, VEGFA, ZNF148, PTTG1, MXD1, PLAGL1, TOP1, AKT3, E2F8, SMAD7, SESN3, TGM2, BTG3, SERPINB2, EPCAM, INHBA, AHR, RAD23A, EI24, BCL2A1, JAG1, YWHAB, KLF5, SP3, BID, S100A6, PADI4, EID1, HGF, EGR1, TOP2A, AURKA, CXCL12, ASPM, CDK6, FHL2, NAP1L1, BMI1, SMAD1, SGK1, TNFSF10, CCNA2, BTG1, BEX2, CLU, F2R, DCTN2, MEF2C, MKRN1, CD34, TP53, PRC1, UPP1, LATS2, RUNX2, DDX17, HIPK1, KAT2B, VDR, PRKCD, YWHAE, CENPA, PAX5, COL18A1, BIK, THBS1, APP, AURKB, SMG1, HDAC4, TNFRSF10C, SGTB, TUBA4A, CDC25A, PTEN, CCNE1, MDM4, ZMAT3, ELANE, RAF1, CCNB2, ECT2, TFDP1, SCO2, AK1, CASP2, DHFR, RGCC, EGFR, FOXO1, TTK, TP53INP2, BIRC5, E2F2, BCL2L11, MMP9, NQO2, GADD45G, BCL2, STEAP3, PMAIP1, S100A11, SLPI, UBE2D1, KLF4, GTSE1, ANLN, RAC1, GLIPR1, FLT3, THBD, MAPK1, WTAP, TXN, NINJ1, FOXM1, REEP5, SLC6A6, CDC20
Column: 12920_2017_249_MOESM6_ESM.xlsx-CN-AML_and_APL_DEGs-The_list_of_p53_pathway-related_DEGs_in_CN-AML_and_APL
Caption: list of p53 pathway-related DEGs in CN-AML and APL is presented in Additional file **6**  The list of p53 pathway-related DEGs in CN-AML and APL. (XLSX 40 kb)

Genes (170): EGFR, BEX2, SMAD7, NLRC4, E2F8, RRM2, BLNK, UPP1, APP, TFAM, HMMR, IRF5, DHCR24, RAD23A, TP53, TUBA4A, RAD51, CEBPA, SLPI, ETS2, KLF5, CYFIP2, VDR, ANLN, COMT, CDC20, TMEM97, CUL4A, AGRN, EID1, FOXO1, CCNB1, NFIC, WT1, IER3, GTSE1, CDK1, BCL2A1, BUB1, CCNG2, RPS7, BCL2L11, CD44, KAT2B, BTG3, TNFSF10, PTGS2, CDKN1B, CDC14B, KLF4, BCL6, GADD45G, PCLAF, SMC5, BIRC5, CASP2, TOP2A, HGF, DUT, JAG1, MAP3K20, CCNA1, FLT3, EPAS1, TTK, CXCL1, ASF1A, BUB1B, FHL2, ITGAM, ID2, S100A6, YEATS4, DHFR, MDM4, MEF2C, MAPK1, SOD2, CLU, TOB1, KRT18, RGCC, FTH1, BID, DUSP11, CDH1, CCNA2, AK1, COL18A1, TGM2, TIGAR, NQO2, AURKA, DLGAP5, CENPA, CDK6, SIAH1, MAD2L1, PTTG1, TADA2B, AHR, NINJ1, HIPK1, SESN3, EI24, SMG1, PTK2, CASP1, HPSE, PSRC1, UBE2I, H1-2, CCNB2, RNF144B, VRK1, CXCL12, SKP2, S100B, YWHAE, RPS27, YWHAB, INHBA, ASPM, GTF2B, SGK1, CABLES1, LATS2, PADI4, LGALS3, LAMTOR5, UBE2D1, DDX17, RPS27L, PPP2R5A, STAT1, BCL2L1, IRF8, ETS1, LEF1, VCAN, CCND2, MMP9, SERPING1, BTG1, GADD45A, CARM1, THBS1, SLC6A6, PIK3R5, SCD, SERPINB2, S100A4, EP300, PAX5, TP53BP1, PRODH, PCNA, SP100, TNFRSF10C, TFDP1, TP53RK, SUMO1, SCO2, BAG2, DUSP2, IGF1R, MMP2, SGTB, CDK7, SP3
Column: 12920_2017_249_MOESM6_ESM.xlsx-CN-AML_and_APL_DEGs-Unnamed_7
Caption: list of p53 pathway-related DEGs in CN-AML and APL is presented in Additional file **6**  The list of p53 pathway-related DEGs in CN-AML and APL. (XLSX 40 kb)

Paper: PMC5423421
